Paper: PMC13788869
Gene lists read by software from the paper's tables and supplementary files (Rummagene). Names were converted to human gene symbols, whatever the organism studied; row order is not kept.

Column: mmc1.docx-0-Biomarker; mmc1.docx-1-Biomarker
Genes (5): ATF6, HSPA5, ERN1, DDIT3, EIF2AK3
